Paper: PMC4476310
Source: Rummagene, which extracts columns of genes from supplementary tables. Genes are given as human symbols even where the study used another organism, and not in the table's order.

Column: v1.xml-Table_1-GENE
Genes (35): FCN1, LMCD1, CD244, AQP9, FPR2, PRX, S100A8, CLDN15, IFITM2, CFD, TMEM203, GBP5, BCL2A1, SLC11A1, NCF2, FGR, GIMAP4, C19orf33, SLC52A3, CD93, RGS18, FYB1, CLEC7A, TYROBP, CXCR2, FCER1G, LRG1, C5AR1, S100A9, ELMO3, FCGR2A, FPR1, MEFV, FCAR, PTAFR
